Paper: PMC11779938
Source: Rummagene, which extracts columns of genes from supplementary tables. Genes are given as human symbols even where the study used another organism, and not in the table's order.

Column: 41598_2025_Article_85502.nxml-Table_3-Gene
Genes (7): RHOA, SMAD7, NFATC4, CDK2, PTEN, VEGFA, FOXO3

Column: 41598_2025_Article_85502.nxml-Table_3-Target_s
Genes (6): SMAD7, FOXO3, CDK2, VEGFA, RHOA, PTEN
